Paper: PMC12108510
Source: Rummagene, which extracts columns of genes from supplementary tables. Genes are given as human symbols even where the study used another organism, and not in the table's order.

Column: animals-15-01407.nxml-Table_2-Gene
Genes (6): CASP3 CTNNB1 ITGB5 MMP2 RSPO1 TGFBR2
